Paper: PMC12628383
Gene lists read by software from the paper's tables and supplementary files (Rummagene). Names were converted to human gene symbols, whatever the organism studied; row order is not kept.

Column: 10238_2025_Article_1937.nxml-Table_2-Expression; 10238_2025_Article_1937.nxml-Table_2-Gene_type
Genes (8): CCND1 CD44 CDH2 COL1A1 EGF JUN MET TGFB1

Column: 10238_2025_Article_1937.nxml-Table_3-Patient_parameters
Genes (9): BCL2 CCND1 CD44 CDH2 COL1A1 FN1 JUN MET TGFB1
